Paper: PMC12721125 (part 113 of 164)
Source: Rummagene, which extracts columns of genes from supplementary tables. Genes are given as human symbols even where the study used another organism, and not in the table's order.

Column: peerj-13-20467-s006.xlsx-c5_go_v2023_2_Hs_symbols-Unnamed_467
Genes (371): KRTAP5-9, GAD2, MDM2, RHOQ, KLRD1, PRAMEF17, RAB14, VTN, PSD, ZCRB1, RPH3A, PRRT1, GPR171, TPCN2, GDI1, HOXB3, FPR2, DDX4, SNAP47, TCEA1, NLRC5, SIRT1, XBP1, UTP14C, KCNJ1, VEGFA, LRFN5, PREX1, RIPPLY3, PRDM8, MALT1, PTK2B, SLC71A1, RCVRN, MYO1C, MYO3A, PNPO, MITD1, MRPL16, XCL1, UBE2B, MPP7, IL31RA, SASH3, PDK4, TNFSF14, RAG1, PKD2, GTPBP1, IL13RA2, SLC26A4, JAK2, GRIK3, TFRC, MUC6, TP53AIP1, EPHB4, NTRK2, SLC38A4, NPY2R, TNNT2, HAP1, TRIM22, FPR3, RHOA, JDP2, FADD, NLRP3, SDC2, GCG, ITPR1, PTPN6, LYAR, TMEM175, MARK1, SMCHD1, ELL3, KCNJ18, TNRC6A, OR2L5, NLK, IL6, PIK3CA, TBC1D8, MTNR1B, DMAP1, JAM2, HOXB1, THY1, NHERF1, EFNA1, SNCG, TERT, LIN28A, SCPEP1, PAWR, PITPNC1, SLC8B1, OMA1, NFKBIZ, ZBTB49, MESD, MRPL3, KNSTRN, SLC39A2, H2BC7, RCHY1, MED12, MAVS, TRA2B, TNFSF13B, RNF2, HNRNPK, HRK, MTMR1, SULT1C3, REEP4, P2RX2, COXFA4, SAMD4B, IL21, STEAP2, HPS1, RSKR, SLC1A5, KL, HLA-DRB3, USP18, PIK3IP1, TRIM27, NPHS1, DVL1, UBE2J1, EIF2B4, STAT3, MYO5A, PABPC4, SEC11A, NPR2, RAPGEF3, KIF14, TIGAR, IL1RAP, FER, TASL, FRY, SKOR2, KLF1, MAP2K3, IRX2, SLC17A6, SYNPO, PIH1D1, PER3, GHRH, MAST2, MYBL1, HTR2A, MPL, ZNF836, IL15RA, UBR3, HNRNPU, PLAAT2, TNF, SPP1, LY86, USP44, NUAK1, PDGFRA, ICOSLG, MR1, EPHB6, PRPF40A, PDE9A, METTL21A, S100P, RORA, EPHB2, MZF1, DRC9, SHH, LRP2, MOXD1, PKP4, HACD4, MFSD2A, SYN1, TNR, NSFL1C, GABRQ, PRICKLE1, GDPD2, MCM8, DYNC2H1, DNAJC10, OGT, HLA-DQA1, SLC10A3, CYP2D7, SUMO1, SLC17A8, UBE2Q1, SHANK3, RRM1, MKLN1, TCAF2, LAG3, OR5M3, ERCC5, RIPK3, FOXO3, PRKCQ, DEFB4A, GSC, PRAG1, KHSRP, MST1R, XPO4, RHOJ, PLK4, LITAFD, SORBS1, RWDD1, FNIP1, SYNCRIP, PSMC5, NR0B1, USP27X, FBN1, HEYL, ZNF541, NRCAM, PSEN1, USH2A, GJB6, NFKBIA, TMEFF2, LCP1, SMAD5, PIK3C2A, LOC102724023, TSG101, OR9G1, RBM14, TRIM5, SFRP2, FXR2, PCDHB6, SIK1, NOTCH4, MYH9, KLF12, RIOK3, MMS22L, MXI1, KAT5, NCOR2, TGFB1, TRAF3, IL12A, TGFB1I1, PDGFD, MNDA, ENY2, TPPP2, WNK1, HSPA1B, HCK, DLC1, INSR, PRKCZ, VPS13B, SOX17, SYDE1, TBC1D3F, EEF2K, IL1RN, PDGFC, SLC8A3, HPGD, ELAVL4, LRIG2, INPP5F, PDCD11, GABRG1, GPER1, ROCK2, EDN1, F7, UGT1A1, SQSTM1, SERPINA12, WNT7B, GATA2, RNF6, PASD1, MCL1, MORF4L1, IGF2, KRT27, HTR3C, KCNE2, EXOC6B, GLI1, LY6K, TFDP1, LGR4, MYDGF, ELMO2, SNAP29, GNA12, FAT1, SMAD1, GRIA1, PISD, LZTS2, FCHSD2, EXT2, VAV1, SMARCC1, NFYA, RFT1, IL16, PFN2, FLCN, HSD11B1, OR2L13, TMSB15C, TPRG1L, HOXD13, NCKAP1L, WIPI1, FANCF, ZW10, ISL1, DHX40, RINL, SOHLH1, RABGEF1, SETD2, ULK2, ITGB4, ZNF830, STXBP3, GBA3, HNRNPC, ZPR1, RHOC, TACSTD2, GH1, LDLRAP1, PRKACA, VPS35, FGD6, VIL1, OR8K3, SALL1, RFC3, EML5, LRRC45, RBM20, TLR3, PNP, MEP1B, IFI6, FOXN3, MMP12, KRAS, EPHA2, DNAJB2

Column: peerj-13-20467-s006.xlsx-c5_go_v2023_2_Hs_symbols-Unnamed_468
Genes (372): TP53, STEAP4, GJB7, VCAM1, FRYL, EML6, TRMT2A, NR2F2, EXOC7, DLG5, RPA2, LRRC24, EPHX1, TLR4, RNF207, GCH1, EPHA3, DDX41, MYO18A, NKX6-1, MOAP1, SAV1, ZNF830, ULK3, HNRNPL, UBE2J2, SMAD2, VPS13C, HOXB13, PRKACA, DMC1, PSD2, SLC38A5, LY96, VILL, UBR4, ID2, FAM107A, PDCD7, MTTP, OR2L2, LRRC49, SYNE1, FBN2, SCRN1, IREB2, HSPA2, MLST8, LLGL1, MAP2K1, ELK1, KRT28, SLC39A3, GPR37L1, MAGI2, PSMC6, PTEN, IL3, TRIM25, SHH, OR5M8, RNF180, PDGFD, FABP5, ITGB1, COXFA4L2, FANCG, ORMDL1, RXFP1, SALL4, WNK4, KIF26A, ZMAT2, S1PR2, VEGFB, RCN3, SLC17A7, GPR108, TCF7L2, HLA-DRB4, SIRT1, RFC4, PLAAT3, DNAJC3, RP2, ITCH, JAK3, OPA1, MINAR1, N4BP2L2, JAM3, NCR1, LEPR, SLC9B2, IL15, HGS, RIPK1, SOX8, NME1, TOMM70, PTPRC, ZWILCH, MARK2, KLF16, KLF10, FBXL20, MGAT4D, NPS, MMP2, ENY2, SULT1C4, MR1, KIF5B, MGAT1, PHB2, MRPL17, OLAH, PATL1, SERPINA2, STBD1, HPSE, HPGDS, NFKBIB, TNFAIP3, LRGUK, SGSM3, SYT1, NAB2, USP38, MS4A1, SORBS2, MUL1, FXYD6, PREX2, GATA3, KCNJ2, LAMP1, NDEL1, MAST3, HARS1, TIAM1, GNS, RILP, IGFBP5, USP47, RELN, LRP4, RPS6KB1, CYP2E1, MYO3B, TMEM266, TBC1D3G, RHOH, SLC9A1, GCLC, FAIM, NPTN, TNFSF18, MET, PRAP1, UTP15, MRPL30, EDN2, STXBP4, KCNE3, SLC30A9, PON1, PARP2, TCF12, IL3RA, RYK, ZBTB7A, TMSB4X, MCM9, PECR, NOX1, TAF15, TNNT3, SIGLEC10, SAMHD1, HACL1, SRGN, GRIK4, SNAP91, RARA, GHRL, EFNA5, PITPNM1, PUM1, KSR1, DNASE2, PDGFRB, MYB, H2BC8, RNF183, SLC18A1, UBE2C, RRM2, PLA2G1B, MDK, EPHA4, GLI3, VSTM5, F8, FOXP1, OR2L8, ING3, VANGL2, HPX, ITPR1, XCL2, TBC1D8B, HTR3D, DHRS7B, PIK3C3, GRIA2, TRAP1, HSPB1, MYBL2, XRCC6, GET3, EPO, USP29, FLNA, NUBPL, GSK3A, LGR5, TGFB2, METTL22, RAC1, MYBBP1A, LRP1, MAD1L1, MECP2, PIK3IP1, UGT1A7, MEF2C, GDI2, KPTN, PEX13, DHX57, EXTL1, RNASE1, IFIH1, EIF2B5, TRIO, MYO6, RBM15, TRAF3IP3, UCN, RIPK4, SYDE2, EFHC2, RPH3AL, KCNQ1, RAB1A, SOHLH2, RANBP2, HLA-DQA2, JMJD1C, IL17A, TRPV4, TMEM67, DYNC1H1, IL22RA2, VWC2, KCNJ10, FLCN, OR8K5, PRKCZ, SRD5A1, RIPK3, MYOCD, FOXF1, TBCD, NUBP1, TNFSF10, SLC22A1, TBX1, TBK1, HRH1, ELMO3, KLRF2, PDHA1, RORC, ERCC6, TLK2, IL12B, GABRR1, NUCKS1, GABRG2, FETUB, NRG3, FRMD5, RBM4, SLC10A4, TEX14, HCN1, PCDHB7, INS, PRKACB, SIRT3, PDGFRA, MARF1, ROCK2, FRK, MAP3K7, SOD1, PITHD1, ZPR1, ITPR2, EDNRB, RFPL1, SMARCA4, MT3, MORF4L2, HAPLN1, HSF1, KALRN, EMILIN1, FECH, PIK3R1, NLRP6, GALC, IRX3, HNRNPD, MKI67, PRKAA1, FOXO4, LCP2, SLC26A6, TRPC7, NLRP10, NLRP12, HSD17B1, XPO1, PRNP, UBE2L3, NFYB, GH2, HTR2B, EPPIN, TREM2, TPPP3, RIN2, LYZ, PKHD1, PRAMEF19, NSMCE2, GFAP, SDC3, PNPLA8, PSEN1, RNF20, PABPC4L, THEM4, YAP1, KRTAP6-1, PRPF40B, PDGFB, SMARCC2, WNT8A, MTMR14, OR9G4, IL5, SMG1, MCRS1, TFIP11, HPGD, DYNC2I1, POC1A, GUCY1A1

Column: peerj-13-20467-s006.xlsx-c5_go_v2023_2_Hs_symbols-Unnamed_469
Genes (371): GATA5, NFKBIL1, EDNRB, PUM2, MYO19, PI3, EIF2D, RBM4B, WWP2, PDE12, MDN1, STEAP4, NME2, SLN, SERPINA3, PEDS1, ENKD1, SMAD1, FSCN2, PDK2, RILPL1, IER5, RFFL, DMRT1, TRAF6, DDX42, RANGAP1, TCIRG1, RIPK2, XCR1, TREM2, RNASE10, SLC18A2, PYCARD, PRP4K, YWHAE, GRIA3, VPS13B, NR5A1, NFYC, TRIM3, SMAD3, PRKDC, TBC1D3H, DYNC1LI1, GHSR, NPTX1, RPL26, HSP90AA1, PICALM, ZP3, RBM15B, RAB1B, LYZL4, SMAD2, RNF207, TMOD1, NEDD4, MKKS, SEMA3B, TRUB1, REM1, TFAP4, NLRP2B, SEC11C, TUBB, MAP2K2, EMP2, RPE65, PRKACA, MEF2A, RPLP1, DHX58, SORBS2, GRIK5, TLR9, FCER2, MAPK13, RRM2B, HRH3, ELN, PDHA2, MTMR2, GJC1, PRKAR2B, IL17D, VEGFC, PSEN2, NSUN2, ROBO1, TRIAP1, SYT10, NPTN, RNF186, GGPS1, SULT1E1, PLA2G5, INSL3, PLA2G3, VPS16, TFPT, MEGF8, EPOP, RNF208, ORMDL2, DLL4, JCAD, TMSB4Y, ZW10, IRS1, RSAD2, UBE2K, HLA-DRB5, NUMB, UBR5, PIK3R2, GPC1, EPHA7, KLRG1, TNIP2, VASH1, GDNF, SHOX2, PCBP1, MRPL18, EPHB1, HSPB6, LAPTM5, FANCI, EPHA4, IFIT1, OR9G9, SLC22A2, HHEX, SIRT2, IL23A, VEGFA, UTP18, STIM1, ITGA2, SLURP1, ZNF841, PNPO, VPS35, FGF10, KRIT1, IRX4, JHY, PRAMEF2, ZBTB8A, YKT6, KCNJ3, ENDOG, OR2L3, KLF2, ITPR3, MYC, JAML, MARK3, HPSE, SCGB3A1, POC1B, RXFP2, STAM, UNC5CL, ERCC8, LHCGR, PLAAT4, SOX17, GFRA1, HRNR, MYO5A, LMTK2, GET4, SMO, HAPLN2, TNFAIP6, GABRR2, INHBA, TNS3, GHR, HARS2, FYN, GBA1, UBE3A, TNFSF4, PSEN1, FADD, LACRT, NDUFA5, TARDBP, GLP2R, KCNJ11, SLC10A5, USP50, PAX3, CYP2F1, SATB2, EXOC8, KANK1, TBXA2R, MTOR, MAP2, PRKD1, NUBP2, RGS14, TGFB3, TGFBR2, FLT3, PCDHB8, WNT8B, LRRCC1, SYNJ2BP, DYNC2I2, MYCT1, RSPO2, MPO, SLC30A1, GCLM, HTR2C, TPR, SOX9, KCNE4, PDGFRL, TBC1D9, PDGFRA, TCF15, PIK3CA, H2BC9, EXTL2, EPHX2, SLC17A8, MVK, ERBB2, NNT, RIPK1, IL4R, TLR7, KLF13, MYOG, SMUG1, LIFR, LYN, FSHB, PON3, PIK3R1, NRP1, F9, SCRN2, SGTA, MGAT2, KRT3, MCU, WASF1, LDB3, MNAT1, SLA2, MTURN, HCN2, RPE, OR2M2, INCENP, SLC39A4, RORA, SNAPIN, THG1L, WNT10B, S1PR3, HTR3E, PTK2B, FER, PRICKLE1, PITPNM2, TIAM2, RAD17, MYO7A, PABPC5, FAM20C, KIF27, DOCK10, TPCN2, TP53, SMARCD1, MDM2, KIT, PIWIL1, DHX15, EEA1, FSD1, HRAS, MSH2, FN1, IL12RB1, UBE2I, SYNGAP1, IHH, GUCY1A2, OPHN1, IL17F, RFC5, EN1, NBN, RACK1, ORMDL1, MAST4, HSPA8, NOX5, MRPL32, FXR1, HSD17B10, MTX1, RIPOR1, SYAP1, DNAJC5, OR8S1, SOS1, FBXO2, HADH, TEC, LRP2, NUDT1, HNRNPU, GPR4, IL17B, NLRP3, TSHZ3, TRIT1, NACC1, MS4A2, MFGE8, OR5M9, UCN3, MAD2L1, PDHA1, SRD5A2, UPF1, MON1A, GABRG3, TMEM37, UGT1A8, ZMAT5, SARM1, FOXH1, GSK3B, TNKS, MMP20, HLA-DQB1, MAS1, PRPH, LRRC4B, PRELID1, SLC38A7, JUN, SBK1, FOXP3, KRTAP6-2, EFNB1, YY1, HSD17B4, MRGBP, METTL23, RB1, EFHD1, NCR3, NLRX1, GPR17, SLC11A1, LRP8, HOXB2, MMS19, TCHP

Column: peerj-13-20467-s006.xlsx-c5_go_v2023_2_Hs_symbols-Unnamed_470
Genes (368): UTP20, PICK1, JAK2, UBE2S, EPO, HOXB3, MIA3, EXTL3, SLC10A6, PIK3R2, TOPBP1, OR8U1, TRMT10C, IRS2, EIF2S1, SCARB1, MUC2, RPS3, NRP2, TGM2, STAM2, KLF9, ZFPM1, SELENOF, FOXR1, DHX8, SYNJ2BP, GFAP, SLC39A5, TIPE2, PELP1, OPN3, MSH6, MYO1G, RGS4, KGD4, MSL1, PTH, FOXJ1, TLR8, DOCK11, EEF1A1, JUNB, PAIP2, TREML4, TESPA1, ENPP1, SNCA, SMYD3, MKRN2, MDM4, RPEL1, HORMAD1, HSPA1A, PDHA2, LAMTOR1, SMARCD2, GRIN1, MFN1, KLRK1, PCGF2, NBL1, SCRN3, NPTX1, TIGAR, TCP1, JUP, SASS6, OR9I1, SLC39A1, METTL3, VNN1, HOPX, MRPL19, TCF21, SOX30, KCNJ4, KRT31, EFNB2, RIPK2, NEFL, SH3BP4, ZNF845, TBC1D9B, MDFIC, FGF8, VSIG4, OR2M3, CYP2J2, UBE2N, SKIL, H2BK1, URI1, PUM3, RXRA, NXNL1, MSN, RABGEF1, GDNF, MBD1, STK40, OR5P2, FUT1, FNIP1, RERE, SBK2, PIK3R3, ITPRIP, GATAD2A, IL17D, NACC2, ERBB2, TFRC, PDK4, NR1H4, LYZL6, SDCBP, FBXO45, WT1, HADHA, MTMR3, FAF1, SLC18A3, ORMDL3, EPM2A, GGA1, PRMT1, SPATA22, FPR1, NLRP3, MYCN, EXPH5, TP53TG5, MASTL, NCF1, NR5A2, GSTP1, UMODL1, NHLH1, EML1, SYP, KDM1A, FBN2, TOLLIP, LIMA1, HSP90AA1, SLC12A2, POC5, MAP2K3, TREM2, PSEN2, SORCS2, SLC24A4, VPS36, MTURN, KAT2B, KASH5, SLURP2, ZC3H12A, IL5RA, MEIS1, WNT3A, RILPL2, PRKCQ, GPC3, MYCL, GPR55, PTK6, LRWD1, DMRTC2, ZPBP, TRIM31, FCN1, SACK1G, EPHA5, RHOA, LRRK2, GNAI2, POU3F3, PRKCA, GIGYF2, RORB, HCN3, MALT1, LRPPRC, MGAT5, PER2, SMAD4, PRAMEF20, HSD17B12, MYD88, TRABD2A, TBC1D4, WASF2, HAPLN3, LRRC8A, SYT11, FSTL4, HSPG2, DYNC2LI1, SMAD3, FZD3, HBS1L, RALA, IL23R, FERMT1, GFER, ZAP70, LHFPL2, NFKBIZ, NMI, PAX5, GABRP, NUMBL, TNC, OR2L5, NUBP1, HIF1A, FXR2, DHX16, PRKCD, PCDHB9, PDHB, DMRT1, PLK1, VEGFD, SLC22A3, YOD1, TBC1D3I, TRUB2, NAAA, PIK3CB, HLA-E, ENDOU, NOD2, SCRIB, DDX43, DNASE1, SHTN1, ENKUR, KLF2, PDIK1L, MUSK, RASD2, IL18, GHR, GBA2, HLA-DQB2, SRD5A3, VEGFA, ROBO2, NOL3, RNF212, TFDP1, RNASE11, TMOD2, FANCL, TNFSF8, TXLNG, UCP2, FLT4, RAD50, IL13, VPS18, PIAS1, EPPIN, MON1B, NPPB, GUCY1B1, S100A10, RIPOR2, PRKD2, PRRT2, SLC1A1, HTR4, PLA2R1, TM9SF1, ROBO1, UBR7, VAMP7, EEF1A2, MAP2K6, TRPC5, TEK, PITPNM3, IL6, USP30, PRPF6, YWHAZ, ENG, SEMA7A, MNAT1, MRE11, EFNA1, MRPL33, LNPEP, DYNLT2B, KRT2, KIFBP, RBM39, TMEM38A, SERPINA4, HTRA2, RAB21, LAT, JUN, RTF1, GRIA4, NCR3LG1, MARK4, KCNE5, RFPL1, FZR1, VCAM1, IFIT1B, LILRB1, PLAAT5, SLC30A10, IL17F, NUDT16L1, IRX5, LRRC4C, ERAL1, MEGF9, NDUFA6, INSM1, RTL4, INO80, ERBB3, CRIPTO, HRG, FAIM2, MAPK14, ROR1, RBSN, GPR31, TRIM24, GABRR3, ORMDL2, HS2ST1, GJC2, MAD2L1BP, KLF3, RNF34, PDGFRB, SP1, TUBB2B, PIWIL2, KRTAP6-3, VPS25, HRC, MYO5B, IFI16, YTHDF1, ZNF326, IZUMO1, TNF, PPARA, TGFBI, KCNJ12, SULT2A1, ERG, ZWILCH, RPS27L, STIM2, TNKS2, FASTKD4, HSF1

Column: peerj-13-20467-s006.xlsx-c5_go_v2023_2_Hs_symbols-Unnamed_471
Genes (370): PRPF8, SLC18B1, TRIM25, FUT3, HUS1, FYN, PODXL, ROR2, ORMDL3, JUND, HADHB, GPLD1, GPR68, KAT2A, IL7, HSPA1B, PES1, ZNF638, MDM2, F2, FA2H, PRKCD, HOXA13, GABRQ, KRTAP7-1, ISCU, KATNB1, VPS33B, LRRN1, PIWIL3, TRIM32, OR5P3, HAPLN4, SH3D19, RNF125, NOTCH1, GGA1, RPTOR, ZFPM2, GTF2H2, SLC25A25, WASHC2A, PICALM, S100A8, UNC13A, SCARF1, PTK2B, IRF1, PRSS12, ZPBP2, ZDHHC2, NRG1, EPHA6, SLC1A1, TGFB1, UBR2, TRMT2B, EIF2S2, GNA12, HLA-F, PDHX, IL17RD, SPDYE11, MECOM, MTMR4, LAMTOR2, HRG, RTEL1, LPAR1, PPCS, JAM3, PLA2G4A, NPPC, RGS7, RAD51, FPR2, RTN4, KMT2D, HOXB4, MYB, SMARCD3, MFN2, EPX, MYCN, NUCLEOLIN, SELENOP, HTR5A, NAGLU, NSUN5, KCNJ13, KCNJ5, SP3, SEC11A, IFT20, OS9, MOCS1, FZD4, STOML2, RNASE12, SYT1, TYROBP, METTL4, OR2M4, XRCC2, ENO1, TRIM38, TSEN15, TCF3, HSP90AA1, EML2, INTU, DYNLL1, PIN1, RNASE10, TBCD, ITSN1, TBC1D3K, RXRB, ZBTB1, MET, ERAP1, TEK, HLA-DRA, KALRN, GH1, RGN, LILRB4, SULT2B1, GOLGA4, MAGED2, TYRO3, VTN, ROCK1, NUDT16, PROX1, FBXW8, KIRREL3, GRID1, OCRL, SDE2, PCDHGA1, SLC39A6, PURA, NOD1, PRKCI, WDPCP, SLC11A1, DOCK7, ERBB4, SERPINE1, PIK3R5, ZNF850, FCN2, IL24, MEOX2, RIPK3, EFNB3, PLAA, SNAI2, NME3, MAPK14, KTN1, RPIA, HSD17B4, SYNPO2L, TNFRSF21, GBA3, MORC3, NYAP1, DMTF1, VHL, RAMP1, URI1, RIPOR2, MSMO1, SPIDR, TIMM10, SMAD6, MIB1, SNF8, MAD2L2, PLB1, SLC27A4, MAP2K5, LOC102724560, PLA2G5, SPAG4, MTA1, KLF3, TCF12, OPN4, SLC30A2, PRKCZ, NFE2L2, LAT2, TNFRSF11B, MRPL2, TGM3, TGFBR1, WNT4, NAGA, KCNF1, FUT9, DHX33, MYG1, SCYL1, WASF3, TENM1, GADD45A, JUP, IFIT2, IL18R1, SLC39A8, NLRC4, PRLR, OR8U3, ENPP1, FAM114A1, FBXW11, SNCAIP, SIAH1, KRT1, DHX9, RNF41, ZWINT, ROBO2, FAM89B, PARK7, TNR, DYSF, TP53, PDHB, RBX1, SMDT1, GJC3, FOXM1, TMEM38B, MSL2, IL13RA2, DMTN, TMOD3, N4BP1, MAST1, TPM1, ENTR1, LRRK2, SMAD4, ERI1, PEX13, PIK3CG, KLF4, SYT12, RBMX, GIGYF2, STK39, NDUFA7, SERPINA5, PDK1, TSKU, LUZP1, MAPK7, FSHB, NHLH2, IL17F, MAOB, MYO5C, H2BN1, UFC1, LIF, VPS33A, PTCH1, FAM107A, KRT32, NANOG, DNASE1L3, SCX, OR9K2, SREBF1, FANCM, ERBB3, PLK2, HOXA2, RESF1, GIPC1, TLR9, FGF9, UBE2S, RORC, HTR2A, GGA3, MRPL34, MBOAT4, FMN2, PCNA, TNFSF9, HEXA, HS6ST1, IRX6, PTK7, INO80B, RIF1, EFNA2, PDPK1, TFDP3, TRIM15, HS3ST3A1, TRABD2B, THEMIS, PPARGC1A, FERMT2, INSR, MYC, STEEP1, NCKAP1L, WNT16, OR2L8, DDX46, SLC22A5, EFR3A, YRDC, USP36, SLC39A10, LIMD1, KDM4A, HIF3A, TMBIM6, SBK3, RAC2, ZNF580, MGAT5B, GAD2, FOXL2, ERCC1, IL6R, GPR4, VAMP8, TOGARAM1, SOX8, NOS1, SORL1, NRCAM, GATAD2B, NUPR1, PRAMEF22, SERAC1, EEF1G, RHOB, CYP2R1, HCN4, SC5D, NDFIP1, GUCY2C, RASSF5, HTATIP2, RAB26, ZBED3, NOG, PAX7, MSN, TDG, RNF212B, MRNIP, MBD2, GRIN2A, USP16, UTP23, MYOF, NPTX2, MLH1, KAT5

Column: peerj-13-20467-s006.xlsx-c5_go_v2023_2_Hs_symbols-Unnamed_472
Genes (373): SLC9A1, SYT13, LRAT, GRID2, H2BC11, NTRK2, PRKG1, UVRAG, GUCA1ANB-GUCA1A, PIK3R2, HSPB1, MEAK7, TMEM63A, SERPINA1, RTN4R, RHOC, FPR3, LRRN3, KRT16, SOS1, ZMYND10, ERAP2, NPY, PINK1, EFS, KASH5, SLC22A8, PDK1, NDN, SRI, PCNP, PIK3R6, SLC11A2, RNF213, UFL1, HRAS, HTR6, GUCY2D, EFNB2, FZD1, MAEA, MYD88, PUS7, NRP1, PTGIR, NFKB1, HOXA7, MTMR6, SUCLA2, ZDHHC5, MYOM1, PLA2G4C, SEMA3A, SLC25A27, RPL11, MECP2, MLH3, MSRA, HOXB5, PLBD1, VIP, FAM174B, DYNLL2, HTRA2, GHR, RIPK1, JUP, DHX36, FSTL3, PTN, PIKFYVE, SERPINA6, TPM2, SLC1A2, ZMYND8, TAGAP, TSEN2, MFAP4, SERPINE2, IL18R1, MRNIP, OR9Q1, EPHA7, TRIM41, SLC39A11, SMAD6, MAGT1, HLA-G, ILK, EML3, SPIRE1, GPRASP3, HS3ST3B1, NLRC5, PLAAT3, PIRT, TM9SF2, PCDHGA10, NUPR2, POLR3H, SIN3A, TRIM28, DNASE2, PPIP5K1, PLK3, STOML2, PRKCE, RXRG, THEMIS2, IL18RAP, PDHX, FAAH, PRR5L, HSP90AB1, PRKD1, PARN, FUT4, GJB6, RPTOR, KIF26B, PSEN1, MLH1, PEX2, LZTS2, MSL3, ROS1, ZBTB16, SNPH, RC3H1, ERCC4, NOL3, KRT33A, LAX1, KRTAP8-1, LIMK1, NDST2, NSD2, NEDD9, PHF5A, IL17RA, LOC102724560, SYT10, FERMT3, PECAM1, LRSAM1, TRMT5, KANK2, NUF2, MYO10, FOXO1, TESK1, GPRC5B, IL3, NKRF, ZNF830, IL6ST, SAA1, KAT2B, PJA2, SPEN, TRPV1, SMARCA4, FGFR2, LARP6, SH3GLB1, IQCF1, NDUFA8, GH1, IGF1, ODAD1, INO80C, SPP1, RPGRIP1L, TOM1, ZNF207, KLF4, KCNA1, RAB2A, NYAP2, FANK1, KANK1, WFDC1, PRAMEF25, GPAM, VAV1, RNF41, TGFA, NCK1, TNIP2, USP21, H2BW1, ERCC6L2, EFNA3, OSBP, RAD51B, HDAC2, DDX47, RPS6KB1, RAMP2, YY1, HLA-DRB1, HRH1, GGA2, MYO6, HTR2C, TBC1D3L, WNT5A, OST4, MESP1, SNCA, THOC1, TRADD, MICALL1, PRDM9, TBCK, NOD2, SMARCE1, PDK2, EFR3B, THEMIS, SNCB, TRIM16, PTEN, RIOK2, ERAP1, UBE2I, MIER1, FCN3, WARS1, SCYL1, TEK, FZD5, TGFBR2, TCF4, DICER1, EPB41, KYNU, NOS2, MAP1B, TRIM46, SDCBP, GPRASP1, SLC30A5, NAGK, KCNG1, RO60, ZSCAN21, MRPL35, GJD2, GH2, PLAUR, DNA2, MYH10, SLC1A1, TAFAZZIN, RNF135, PRRX1, TERF1, ECT2, DNAAF11, FAM110C, PDXP, HEXB, MYF5, MAPK8, MCRS1, SMIM20, TIAM1, GABRR1, IL15, TNFRSF13B, OPN5, KCNJ6, SPAG9, MOCS2, SMAD7, RHBDD1, RAG1, OR5T1, NANOS1, SETMAR, SDC4, HUS1B, TMOD4, ERBB4, F2R, UBE2W, MYC, SAE1, STK25, NRG3, LAMTOR3, LZTFL1, OR2M2, HYAL1, ZNF91, KLHL1, USP10, TRIM40, TIMM10B, ERCC2, HAGH, MIB1, MSH2, UNC13B, CYP2S1, ISL1, HIPK1, MTM1, LRTM1, ITGB3, GATA6, GIT1, KDM5A, RNASE13, NME4, NPR1, NAGLU, EIF2S3, PAXBP1, HSD17B6, ROCK2, GCM1, SLIT2, TSPO, UTP25, YWHAE, OR8U8, PIWIL4, MAX, FCER1G, GRIN2B, VSIG4, TNN, TDO2, GNAQ, SOX9, RCC2, IFIT3, HAX1, FRMD7, GCAT, SCGB1A1, VPS33B, UBXN2B, FYN, MAP2K7, OR2M5, SLC39A7, RBBP6, REST, WASL, KLF5, ENPP2, IQCB1, SCAP, LITAF, MRPL20, WASHC2C, GAP43, UBE3A, IRF2, MTOR, TMEM150B, KCNJ14, LIMK2, DRAM2, PTPN11, ERMN, MBD3, FBXW4, FASLG, KCMF1

Column: peerj-13-20467-s006.xlsx-c5_go_v2023_2_Hs_symbols-Unnamed_473
Genes (373): SLIT2, NUGGC, PRKN, UHRF1, PIK3R4, DDX49, PIH1D1, PTPN3, OBSCN, TRIOBP, LSM1, SDHAF4, MAVS, FOXP1, THY1, SPATA2, ZDHHC8, RPGRIP1L, MAPK9, NKX1-1, YWHAQ, HDAC5, TENT2, RPS7, PPIP5K2, PELI2, RELA, ID1, SERPINA7, UTP3, DMC1, PRKCG, IL19, TGFB1, UNC13C, KCNJ15, MBP, FTO, TCF7, ZPR1, FAM20A, LASP1, RUFY3, MMP2, IGF1R, ZBTB16, MYH9, EGR1, UBXN4, NRP1, SEC11C, NKX2-1, TSEN34, SLC26A5, PENK, NYNRIN, SPA17, FRS2, ORAI1, INO80D, FCGR3A, SH3RF1, ERAP2, HSF1, WNT7A, RAG2, SERPINA3, TICRR, SAFB, LAMTOR4, GRIN2C, FCRL6, PRKRA, TOX, MORF4L1, RHBDD2, HLCS, ISL2, MRPL36, WASHC1, GEM, VPS35, GREM1, PEX5, WDFY1, ENTHD1, IMPG2, HYAL1, PDK1, MAP3K10, PRAMEF27, KLF7, PIP4P2, ZNF99, PLBD2, SPTBN2, LIN28A, MSRB1, LRP1, GRIK1, MFAP5, OSTC, RPS3, FADS1, GUCY2F, TFF1, SLC12A1, RPL26, PDK2, NDUFA9, MYF5, MYO1C, SNW1, ERCC8, NOS1, IL7R, MSL3B, TIE1, ERCC2, SV2A, EGFL6, ODAD2, TFAP2B, DYNLRB1, TRMT61B, DRD1, SYT15, GNL3, OR9Q2, DNAAF2, ZW10, NUMB, OR8U9, OR2M7, OSBP, MYDGF, ERCC5, SEMA3B, VAMP7, FSHB, GABRR2, RCHY1, KLF6, RAD51C, EPS8L2, THAP1, HSPB6, GCNT2, NPR2, EML4, HADH, FAM53B, ESM1, SMAD4, MIB2, IL17RC, PLK4, SYT11, IL1A, SPIRE2, KAT5, LARP1, MMGT1, GJD3, MTOR, HOXB6, FZD1, EDEM1, EIF2S3B, MAP10, SCARB1, KRT33B, KLK6, HFE, GPX1, NLRP1, RUBCNL, RAMP3, SLC39A12, SMR3A, TP53, PKP4, CYP2U1, XBP1, PCDHGA11, PLA2G6, WNT3, SLC1A2, SNX4, WNT3A, TRIM44, SMARCA1, PPP1R12A, EPHA8, H2BW2, MIER2, PYM1, LIMS1, MED1, NME5, KARS1, HRG, TRAF1, OSBPL1A, SLC24A3, PCBP1, USP22, SIPA1L1, MYB, PLCB2, FCHSD1, OR5T2, KCNG2, GCLC, KLHL20, KCNJ8, HSD17B4, GASK1A, TMBIM1, DHX58, FNIP1, VSIR, KDR, UCN, HTR7, LBP, TRIM46, HCLS1, RUVBL2, ITGB6, RAB2B, SLC30A7, SOCS1, TRIM27, RNF207, MYF6, MECP2, SLC39A8, ENTPD6, KYNU, NCF2, HTT, FZD10, NECTIN2, PDK3, PTK2, GPS2, SIN3A, NPY5R, LITAFD, FBH1, NONO, DNASE2B, IRF2BPL, MSH2, ERN1, NTRK1, RNF214, RNF8, KANSL1, FUT7, NCK2, MTA3, GGA3, TAX1BP3, PILRB, TNR, HLA-DRB3, SCAMP5, IQSEC1, NEK10, PSIP1, EFNA4, FIGLA, SSTR5, RBCK1, PSEN1, TALDO1, ZNF366, GLRX3, GHRH, SPX, MLH3, TIMM13, EFNB3, SMARCB1, OR2M3, NAPEPLD, M1AP, GUCA1ANB-GUCA1A, HIPK2, SLC1A3, DNM2, STX11, TRPV4, IL31RA, PSEN2, DRC9, GJC2, GIPR, SEC24B, F2RL1, MDM2, NOS3, MRPL21, SNCG, NDNF, UBE3A, MYO7A, MBD4, ROCK1, RIF1, TBC1D4, KCNB1, TGM2, SPI1, PDX1, RNF185, HSPB1, LRTM2, MTMR7, HTR3A, RMDN1, NAGLU, TMEM63B, MAP2K3, IL15RA, TIAM1, SCYL2, SUCLG1, GPBAR1, PLCG2, MAN2B1, MAD1L1, HSD17B8, PIP5K1A, KIFAP3, UCP2, FZD9, PBRM1, VSTM4, ROR2, SPAG4, RTN4RL1, KRTAP9-1, ZBTB46, PTPN9, SEMA7A, MET, SERPINF2, TRIM65, TSPO2, NAPG, LRRTM1, TBXA2R, SECISBP2, IFIT5, HAL, FES, TMEM208, PLA2G3, KCNAB2, KCNH1, USP14, MYRIP, TNFRSF14, TMSB10, RNASE2, GH2, ERCC3, TRIL, PITX3, TPM3

Column: peerj-13-20467-s006.xlsx-c5_go_v2023_2_Hs_symbols-Unnamed_474
Genes (366): SPG7, TJAP1, SOX10, OR2S2, HOXB13, PLD6, UQCC2, FUT9, ERCC4, TIMELESS, GJD4, PDK3, HOXB7, KCNIP2, UHRF2, NQO1, QKI, SPO11, RPTOR, SMAD4, F2RL2, ZSCAN21, NAPRT, PIP5K1A, DNM1L, PTCH1, ENY2, RAD51D, SRARP, RREB1, HTR3B, IL1B, NUMA1, MTA1, PCBP2, MAP1S, MIS12, GHRL, TTC39B, RNF215, NKX2-2, SERPINA5, MVB12A, SNX6, TPM4, MMP9, GDF10, FOSL1, GOLGA2, STARD3, SMR3B, RARA, ZFAND1, PEX7, IL18, MICAL1, SLC39A13, OR5T3, RNASE3, TRIM32, EPHB1, THBS3, SPTBN4, SCARF1, SEMA4C, SH3RF2, LRRTM2, FBN1, HDAC6, PDK2, VPS39, KCP, SLC4A1, TGFBR3, HSPB7, MBL2, RPS6KB1, WNT5A, SMARCA2, NDP, MORF4L2, OR2M4, GCSH, FZD8, PIM2, NAPSA, NADK, RORA, NFKBID, SMAD6, RMI2, ERCC3, TRIM11, SEMA3C, MECP2, GHSR, TMEM39A, TMEM106B, DNAAF4, NKX1-2, ERC1, LCK, SENP1, DNMT3L, DMPK, PTPRD, FADS2, KMO, PLAAT3, TPM1, SACK1B, TSEN54, SERPINH1, ODAD3, GRIN2A, LAMTOR5, TMSB15A, PIN1, MEF2C, HSPB6, WDFY3, PTK2B, EMP2, MRPL22, INHBA, ID2, GPC2, MNS1, IAPP, PTBP1, MYF6, DRD2, TSC1, FGA, KCNK9, MYO18A, MYSM1, PFN2, TENT4A, HRK, PLEC, SERPINA9, NOX1, ZWILCH, MCRS1, LIMS2, SUCLG2, MYNN, UTP4, MTMR8, SCG5, P2RX2, ERLEC1, MRPL37, MAP2K7, MEPCE, WNT3A, UNC13A, ROCK1, SLC27A1, SLC12A2, KLF8, RHBDF1, WDR13, KNDC1, KASH5, SLC30A8, UBE3D, RP1, MID1, TICAM1, ZEB1, IRS2, GPSM3, UTF1, RAB30, TBC1D5, IRF3, HTD2, ITPR1, FAM20B, LRP2, IL9R, DDX5, HAPSTR1, RNF31, TGFB2, SOCS3, SEPTIN2, EHHADH, KRT34, NCOA2, TNFRSF21, HLA-DRB4, PPP4R3B, IFITM1, HYAL1, RANGRF, PRNP, RPS27L, NGF, MBTD1, HSF4, FOXP3, ZRANB2, CYP2W1, SOFU1, TGFB1, GLDN, TRAF2, EFNA5, KRTAP9-2, PITPNM1, KIFC3, WNT7B, THG1L, PCDHGA12, SST, IGFBP2, KHSRP, PIH1D2, FZD10, NRP2, NUMBL, OBSL1, XCL1, KLHL25, GRIN2D, FEM1A, PPP1R35, GEN1, WNK1, ISX, PRAMEF33, USP16, PHAX, EGFL7, KATNA1, SIRT2, IQUB, GRIK2, HM13, LATS1, UGT2B28, OSBPL2, PLEK, NOP53, LST1, VTCN1, HAO1, SKIL, NDUFAB1, SERBP1, NME6, TDO2, ENTR1, TRPC5, EGFR, TOP2B, MAP3K11, MYD88, PDK4, DYNLRB2, KCNG3, NOSIP, SV2B, SYT12, TIGAR, EREG, TIMM17A, MANBA, VAMP8, FBXO11, ESR2, TCF7L1, GABARAP, EP300, FSTL3, GNL3L, MTBP, SNPH, RING1, RPS6KA2, RGN, ESPN, RYR2, NPR3, HSP90AA1, PRMT2, RBX1, HK2, RUNX1, SLC39A9, SPI1, PDCD4, RUVBL1, NAIP, IL17A, H3-3A, OSBP2, STX17, FRY, MMAA, PHIP, ZBTB7A, TP53BP1, SLC39A5, GIPC1, ZNF516, DHX9, SEC23A, SAFB2, GLP1R, LZTS1, PRKCZ, RWDD1, LCP1, SPACA1, NLRP10, OTUB1, MAEL, MAPKAPK2, TRNT1, OTULIN, TICRR, MYOC, SGK1, INO80E, POC1B, PJA2, GABRR3, PSMC4, KCNJ9, FCHO1, HMOX2, HDAC1, TMEM63C, KCNJ8, REPS1, MFGE8, GUK1, GHR, MSRB2, SLC1A3, OARD1, PSEN1, FUBP3, SNAPC1, MAGI2, PLCB1, EDEM2, LACC1, EIF3A, PTPN6, MSN, TRIM5, ICAM1, FCHSD2, IL34, FIGNL1, GRHL1, KCNJ16, NCF4, MYO7B, SYT17, SCARB2

Column: peerj-13-20467-s006.xlsx-c5_go_v2023_2_Hs_symbols-Unnamed_475
Genes (369): GDA, XIAP, PRR5L, WNT7A, HSP90AB1, UBE4A, RNASE4, PLCB2, P2RX3, TGFBR1, LCP2, INPP5B, IRGM, PPP1R42, METAP1, KCNK1, TPR, TRAK1, TOMM40, SETD2, HAO2, OGG1, TICAM2, OSBPL10, POLDIP2, HYDIN, ZBTB7B, TH, SLC12A3, GDF11, ERCC6, EIF3B, NPLOC4, MRPL4, PHC1, SEC23B, MVB12B, NAGPA, SCNN1B, NCOA5, SURF1, MUC1, SRC, GADD45A, FUZ, HMGCS1, PTCH1, RXRA, OR2T1, GLRX, PDGFB, MYO1G, FPR2, SMAD7, PTPRF, NPRL3, KDR, TENT4B, SMTNL1, PSPH, NCSTN, EIF2AK2, FGB, HTR2A, TRPM4, SPACDR, OR9A2, IRF4, OTUD7B, FBXO28, FEM1B, MAP3K12, WWTR1, NR2E1, HDAC9, ITPR2, LRGUK, JDP2, PLIN5, PLCB1, DNAAF6, UNC50, TMEM41B, MAJIN, FZD2, RNF212, RAP1A, ODAD2, TIMELESS, EGFLAM, FCN1, RIOX1, MIS18A, WWC1, H3-3B, SERPINB1, NAPEPLD, SPAG5, MYOD1, GRIN2C, RUVBL2, VCP, LDB3, PLEKHA1, TNFSF18, ICE1, MESD, VAMP2, N4BP1, ITGA2, LBH, INSR, MRGBP, PLCB3, SP1, TRPV2, KCNQ1, RP1L1, MTMR9, ERFE, RPS19, HDAC2, SEPTIN7, RYK, GNA12, HPS6, LYPLA2, MAK, RORC, RAB33A, RASAL3, GIP, SYPL2, MSRB3, SLC44A4, FKBP4, FBN2, NME7, SLC6A4, HOXB3, EDN1, ONECUT1, NOTCH1, GFI1, STAT5B, IER3, PLCG2, GAL, IHH, TIMM17B, GLRA1, PRMT8, ROCK2, NKX3-1, CYP39A1, PDK3, TRUB2, SLC1A4, P3R3URF, ERLIN1, PFKFB1, VTI1B, TTPA, MORC1, MC1R, FURIN, RC3H1, PTPRO, SETMAR, ZRSR2, UNC13C, INPPL1, EPGN, WDR48, THY1, FUS, VPS41, TJP1, FAF2, FOXA1, RACK1, EFNB1, UTP6, IFITM2, KIRREL1, SKOR2, KATNAL1, RSPO2, DONSON, NDUFAF1, MSX1, FAM20C, LIN7A, NUP62, GRIN3A, MCHR1, HLA-DRB5, MTA2, STC1, KIAA1210, OSBPL3, GUSB, TMSB15B, PIP5K1C, OR2M5, NRXN1, WNT4, KCNG4, PCDHGA2, PTBP2, ERN1, GABBR1, PDPK1, VHL, SIRT7, USP44, NDST1, GJA1, SCIN, TSC2, RNF216, TGFB2, MAP4K1, YES1, KRT18, TSG101, IL1R1, SPPL2C, RTRAF, NLRP3, GRIK3, MAD2L1, PID1, LAPTM5, EIF6, GJE1, SEMA3D, PLEKHA8, MIA3, KAT2A, MYO9B, SLC39A14, EP300, HSPA1A, HTR3C, ZIC1, NCAPG2, SLC30A9, OLFM1, GPER1, PRKD1, HOXB8, ODAD4, KLF2, GRHL2, SLC27A4, SARAF, PINK1, MINK1, MAP3K20, SPRTN, TRAF6, LRP6, LAG3, GPX1, DYNLT1, TRIM15, PIK3R1, ERCC2, NAIP, MYH9, UXT, MRS2, TMEM108, NFKBIZ, IGF2R, SMPD1, HSPB8, KRTAP9-3, TCF7L2, RAD54B, LRRTM3, RPS3, TMED2, DNM2, SGK2, PROM2, MID2, TRIM56, SOCS5, NIBAN1, SMARCA4, MAPK1, KLRC1, NOX4, KRAS, HSPG2, MMUT, KMT5A, PITPNM2, PDK4, IL4, OR5V1, TRIOBP, SNAPC2, MEIS3, KRT35, GOLGA2, NKX2-1, RHOBTB3, FCRL2, IFT122, ENAH, DLEC1, WNK1, ETFA, KCNJ18, SHH, PGF, MRPL23, WDR45, ESPNL, PTK6, TBC1D7, PRAMEF4, HLA-G, IL1R2, SDHAF3, TIPIN, ZNF653, DDX50, STX18, TGM2, FAS, IL17RA, RRAS, SYT2, NAPSA, THRA, TSSC4, PTK2B, KLHDC2, SYT13, SPHK2, IDE, TRAF3, HDAC1, SLC3A2, MICAL2, PCBP3, SNX4, RIGI, ERCC5, DNA2, SENP2, RTN4, SH3RF3, RFC1, ENTREP1, SCGB2A1, GPATCH11, RAMP3, TECR, DRD3, MAPT, EPHB2, PPTC7, LRRK2, IL18R1

Column: peerj-13-20467-s006.xlsx-c5_go_v2023_2_Hs_symbols-Unnamed_476
Genes (367): HSP90B1, TNFSF4, LAMB1, VGLL1, TM4SF5, MKI67, SLC1A6, SNCA, PTCH1, HTR2B, MT-CO1, LGMN, DOT1L, FASLG, MYCBP2, PTP4A3, ERCC6, FKBP6, GDPD3, XCL1, SIDT2, TMEFF2, XRCC5, CYP3A4, WDR45B, OSBPL11, PFKFB2, SLC31A1, SLC41A1, PDXK, ODF1, SSRP1, DDX51, IFIH1, GDF2, TRPV2, EPG5, MERTK, MRPL44, OSBPL6, NR2E1, FCRL3, PITPNM3, PSEN1, TSHB, PTK7, STX19, TIFA, RANGRF, MAMLD1, MAP3K13, MAPK14, IKBIP, NBR1, VPS11, ERLIN2, TREM2, PTBP3, GFI1B, KMT2A, IL33R, KRT36, PPP1R12A, TJP2, GRIN3B, SNAPC3, LRRC8A, SETDB2, LRSAM1, FOXB1, PRKN, SCP2, RRAS2, GMIP, S100B, TSC22D4, IFITM3, TGFBR2, RNASE6, SCN10A, SYT3, RPS6KA3, NCOR1, ICAM1, LZTS1, SOCS6, KLF4, GJB6, GPM6A, PHF5A, SGK3, PRAMEF5, KATNAL2, ITGA2B, GAS6, EPHA2, RAB33B, PTPRG, GXYLT1, PRRT2, HTR3D, GPER1, MAK, TMSB15C, GLRA1, OR5W2, GLRA2, NPM1, MYO6, FBP1, TIFAB, FRMD8, PLA2G5, FYN, SASH1, HDAC2, UTP18, ZAP70, KCNQ3, ENKD1, GRID2, ITPR3, XIAP, IFT140, ERI1, SNX9, RARA, RUBCN, METAP1D, RNF217, HES1, SLC12A4, FZD3, SMARCA5, OR2T10, MTA3, RAD54L, MTOR, MFF, KAT5, SIX3, INTU, TTF2, PDK4, EPHB3, MCU, DRD4, LARS1, NUSAP1, EPHA3, MUS81, RNF11, SMPD1, ZIC3, VDAC1, JMJD4, HTATIP2, SLC4A5, KRT8, MICAL3, IL1A, MORN2, DYNLT2, SIRT1, EDN3, SDS, FZD4, PRG3, KLK6, HLA-E, MTBP, VCX, RIOX2, KIRREL2, HSPA1B, TOMM40L, SERPINB10, FAM3B, MAD2L2, PLD1, PIK3C2A, HSD17B6, NRXN2, TIMELESS, KIAA0319, OR2M7, KIF1A, LAMP1, IST1, TBXAS1, KCNK10, TENT5A, PLK1, GNL3, SYT15, NR3C1, TRAF3IP2, EIF3C, GPD1L, FGF13, OR9A4, RUNX1, NAA10, GIT1, RPS6KB1, HARS1, SEPTIN9, NR1D1, PAAF1, MYOC, MYOG, ROPN1B, RASGRP1, IL5, PTEN, LRPAP1, VAMP3, TTBK1, MIB1, L3MBTL1, PLCB3, WNT7B, OPHN1, STC2, NKX6-1, RC3H2, SPAG9, MRPL41, RSPO3, SIL1, MORC2, PCDHGA3, MCIDAS, TMEM59, ZNF703, FER, MAP4, SFRP2, WNT5A, ZPR1, TIMM21, NEDD4, EGFR, SPSB1, PDGFRA, GLE1, LEP, RLIM, RXRB, TINF2, VPS4A, HDAC6, PLEKHA5, ETFB, TREX1, PURA, HMGCS2, SLC7A11, NKX3-1, DNMT1, DMBT1, WDR77, IFNW1, TGFB3, TMEM150B, ERP29, SREBF1, FBXW11, ESR1, GALR2, SPNS1, PIN4, TSFM, EIF2AK4, NKG7, RNF212B, SRD5A1, RP2, PDE4A, NKX2-2, PPP2R3C, ID1, EFNB2, SEMA3E, IER3IP1, RAP2A, MLST8, UBE4B, SCT, WNT1, ONECUT2, NDUFAF2, DNAH1, HMGA2, WARS1, SLC28A2, NCDN, NME9, P2RX7, INSIG1, TRIM25, MRPL24, PLK2, LIN7B, ELOVL1, KRTAP9-4, FXR1, PHB1, RPL22, SLC39A2, PINX1, TRIM32, SERPINB12, NLRP6, HOXB9, MZB1, VPS35, KCNH1, ZC3H12A, SENP3, PCBP4, SPAG11B, TIAM1, NAPA, RHOQ, UCP3, NEO1, USP46, TGFB1, ESRP1, MAPK1, IL18, KCNJ2, FUT4, GABBR2, MS4A1, SCGB2A2, MIOX, ERCC6L2, PLXNA1, PIP4K2A, FAM234B, TRIM6, FADS3, SLC11A2, TBC1D8, LCOR, HOXB4, IL2, MARK4, GRAMD4, PRPH2, TEAD1, NCF1, TRIP6, PFAS, LSAMP, IRF5, GRSF1, TAFAZZIN, SP5, ODAD3, GRIK4, SNTA1, OOEP, INPP5K, H3-4
